Paper: PMC12365514
Source: Rummagene, which extracts columns of genes from supplementary tables. Genes are given as human symbols even where the study used another organism, and not in the table's order.

Column: main.nxml-Table_5-Protein
Genes (10): RB1 MYC H3C1 AKT1 TP53 SRC CDKN1B STAT3 GSK3B PTK2

Column: main.nxml-Table_5-Protein_1
Genes (10): MAPT HSPA1A EIF4EBP1 STAT5A PXN H4C1 STMN1 CTNNB1 EGFR EIF2S1

Column: main.nxml-Table_6-Protein
Genes (10): PXN HSPA1A MAPT STMN1 JUN RYR2 EIF4EBP1 STAT5B EPHA2 MET

Column: main.nxml-Table_6-Protein_1
Genes (10): DNM1L PRKAA1 EIF2S1 EZH2 RPS6KB1 GSK3B TNNI3 STAT5A YAP1 E2F1
